Paper: PMC4845939
Source: Rummagene, which extracts columns of genes from supplementary tables. Genes are given as human symbols even where the study used another organism, and not in the table's order.

Column: v1.xml-Table_2-Gene
Genes (14): BRIP1 TP53 RAD51D ATM PALB2 NBN ABRAXAS1 BARD1 BRCA2 RAD50 MRE11 RAD51C CHEK2 BRCA1

Column: v1.xml-Table_3-Gene
Genes (10): MLH1 PALB2 MSH6 BARD1 BRCA2 RAD51D BRIP1 PMS2 RAD51C BRCA1
